Gene lists read by software from the paper's tables and supplementary files (Rummagene). Names were converted to human gene symbols, whatever the organism studied; row order is not kept.

Genes (15): WIPI1, STX3, UAP1L1, ACTB, PCSK1, GOLGB1, GOLGA2, FUT1, ZNF501, DDIT3, ZFP69B, ST3GAL1, ACBD3, LYSMD3, FAM174B
Column: mbc-29-1284.nxml--Gene
Caption: housekeeping gene ACTB, and all measurements were performed in duplicate. For primer sequences, see **Table 3**  Primers used for qPCRACTBPCSK1STX3AGM130GOLGB1WIPI49FUT1GCP60UAP1L1SIAT4ALYSMD3FAM174BZNF501ZNF643CHOPERDJ4

Genes (190): TAC1, PPP1R15A, NHS, H1-0, ESRP1, H2AC8, EDEM1, ZNF70, H1-3, TMEM198, DHRS2, XPOT, UBE2QL1, COBLL1, IFRD1, TACC2, SEPSECS, PXDC1, TSPYL2, DNAJB9, PLEKHG4, SHC2, LYSMD3, NPTX1, SULF1, PRDX1, NFXL1, GFI1, TUBB4B, ZNF501, SMCO4, AMH, THAP5, DAP, SCD5, SIK1, ARF4, HID1, LDLR, LGALS3BP, EPPK1, FBXO16, FAM174B, AKNA, SLC1A4, CHAMP1, TOX3, GFPT1, TRIM5, CTH, HSPA8, IRS4, DORIP1, CFAP263, RNASE4, NIBAN1, PLEKHO2, HES7, LARP1B, ETV1, AARS1, PLCD1, CCND1, ALDH1L2, COL18A1, DUSP5, CCNB1IP1, ISG20, FGFRL1, FIBIN, ZFAND2A, WIPI1, CEBPG, ARMCX3, ARFGAP3, DUSP6, USE1, ZNF550, EIF1, CCDC149, MBNL2, FUT1, CTSA, CCDC163, AGRN, MMP9, LFNG, TMEM39A, ATF3, STX5, GFPT2, GCNT1, COL4A2, DDR2, EBF2, N4BP2, LRRC8D, NUPR1, SMIM14, HSD17B8, ZDBF2, ZBTB8A, ZFP69B, ZNF22, SH2D3C, MITF, PSAT1, SH3BGR, GOLGA5, AFF2, CDC42EP2, MAP1B, RAB39B, RIPK2, COL12A1, SEC31A, CDC42EP1, FICD, SLC43A1, UBE2J1, TRIB3, PHF21B, UFM1, EPHA2, SDSL, SLC16A12, SMAD9, C1GALT1C1, GDF15, GTPBP2, GAB2, FAM86B1, RGPD8, RTN4R, ETV4, ETV5, IGFBP5, BHLHA15, MX1, CDK2AP2, SPRY4, ST6GALNAC4, CALCB, DEPDC4, SERP1, ELSPBP1, GADD45A, CD9, GM2A, ABHD4, CEBPB, GDAP1L1, INSIG1, SCGB2B2, MTCL3, FBLL1, SEC24D, ZNF43, BAHCC1, SLFN5, TSLP, ARHGEF2, ARFGEF3, ZNF165, PTPDC1, SPATA17, RASGRP3, TRAPPC6A, CCDC171, MIA2, GAS1, MSTO1, NFIL3, SEL1L, CD59, FGFR3, LOX, SLCO4A1, HTRA3, CROT, TNFRSF10D, C4orf33, COL2A1, PET100, ZNF365, EIF4EBP1, NTN1, C17orf100, SYTL1, SLC39A10
Column: mbc-29-1284-s002.xls-HyT36-ID
Caption: Click here for additional data file

Paper: PMC5994893
